Paper: PMC7934467
Gene lists read by software from the paper's tables and supplementary files (Rummagene). Names were converted to human gene symbols, whatever the organism studied; row order is not kept.

Column: 12859_2021_4046_MOESM5_ESM.xlsx-Histone_Cluster_1-Unnamed_0
Caption: late (phase 3: > 18 h) (full results in Additional file 4). H1N1 and H**5**  Additional file 5. DeltaNeTS+ analysis of H1N1 and H5N1 influenza-A infection in Calu-3: early (phase 1: 0-7hr), middle (phase 2: 7-18hrs) and late (phase 3: >18hrs)
Genes (6): H1-1, H1-2, H1-3, H1-4, H1-5, H1-6

Column: 12859_2021_4046_MOESM3_ESM.xlsx-Log2FC_GO_IFNa-Genes; 12859_2021_4046_MOESM3_ESM.xlsx-TSNI_GO_IFNa-Genes
Caption: DeMAND and log2FC analysis (adjusted p value < 0.01; detailed results in Additional file **3**)  Additional file 3. Enriched GO terms and Reactome pathways of the top gene target predictions from DeltaNeTS+, DeMAND and log2FC analysis
Genes (33): ABLIM1, AGO4, AKR1B10, ALDH1A3, AMER2, ARHGEF2, BCL9L, BOC, CA12, CATSPER1, CEMP1, CENPC, CENPE, CEP57, CHAT, CHD1, CNR2, COL11A2, COL12A1, CYB5A, CYP2F1, DNAJC24, DUSP11, EVA1A, FAS, GABRA3, GNB3, GOSR1, GPR176, GSTA3, HECTD3, HEYL, HIF1AN

Column: 12859_2021_4046_MOESM3_ESM.xlsx-DeMAND_Reactome_IFNa-Genes
Genes (26): ACE2, BLNK, BMP4, BPIFA1, CCL28, CHST4, DPYSL3, E2F1, ELK1, EMG1, ERBB3, GTPBP2, IRF1, IRF7, ISG15, KDM2B, LMO2, MAP3K8, MCM6, NHP2, PMAIP1, PRPS1L1, RGS9BP, SNRPB, STS, TCF4

Column: 12859_2021_4046_MOESM3_ESM.xlsx-DeMAND_Reactome_IFNg-Genes
Genes (23): ATOX1, BHLHE41, BMP4, CDC6, CFL1, DDX23, E2F1, ETV4, FXYD3, HMGA1, HOXB3, IKBKG, IRF1, KAZN, KLF4, LYPLA2, MMP7, MRPL14, PPP1R1B, RAB27A, SH3KBP1, TEAD4, WWOX
